Paper: PMC9886283 (part 154 of 238)
Gene lists read by software from the paper's tables and supplementary files (Rummagene). Names were converted to human gene symbols, whatever the organism studied; row order is not kept.

Column: Table1.XLSX-target_module_dn_symbol-Unnamed_110
Caption: Click here for additional data file
Genes (2430): A2M AAGAB AAK1 ABCA2 ABCA3 ABCA6 ABCC10 ABCC3 ABCC6 ABCC9 ABCD1 ABCD2 ABCE1 ABCF3 ABHD17B ABI3BP ABL1 ABRAXAS2 ACACA ACADVL ACAN ACAT2 ACBD3 ACIN1 ACLY ACP1 ACTB ACTL6B ACTMAP ACTN4 ACVR2A ADA2 ADAM10 ADAM17 ADAM22 ADAMTSL4 ADCK2 ADCY6 ADD2 ADGRE5 ADGRL2 ADH5 ADIPOR1 ADIRF ADK ADO ADPRH ADTRP AEN AFAP1 AFTPH AGL AGO2 AGPAT2 AGPAT4 AGRN AGT AHCTF1 AHNAK AIMP2 AK1 AK2 AKAP1 AKAP5 AKAP7 AKR1B10 AKR1C3 AKR7A2 AKT1 ALAD ALAS1 ALDH1B1 ALDH2 ALDH6A1 ALDH8A1 ALDOA ALMS1 ALOX5 AMD1 AMDHD2 AMOT AMOTL2 AMPD1 ANAPC1 ANAPC5 ANG ANGPTL2 ANGPTL7 ANKEF1 ANKH ANKLE2 ANKRD1 ANP32A ANP32B ANXA4 ANXA5 ANXA6 ANXA7 AOC2 AOPEP AP1G2 AP3B2 AP3D1 AP3M2 AP3S1 AP4E1 APAF1 APBB2 APC APEX1 APLP2 APOBEC3C APOBEC3G APOBR APOO APPBP2 AQP4 ARF1 ARF5 ARFIP2 ARG1 ARHGAP1 ARHGEF2 ARID3A ARID5A ARK2N ARL14 ARL3 ARL6IP1 ARL6IP4 ARMC6 ARMC9 ARMCX1 ARMCX4 ARNT2 ARPC1A ARPC1B ARPC5L ARSA ARSF ASB6 ASF1B ASIC1 ASIC3 ASL ASPM ASXL1 ATAD2 ATF1 ATF6 ATG4B ATG9A ATMIN ATN1 ATOX1 ATP1B1 ATP1B3 ATP2B1 ATP2B2 ATP2C1 ATP5F1A ATP5F1D ATP5F1E ATP5MC1 ATP5MC2 ATP5MC3 ATP5ME ATP5PD ATP6V0B ATP6V0D1 ATP6V1D ATP7A ATP8A1 ATR ATRNL1 ATRX ATXN7L3B AURKA AURKB AVL9 B3GALT4 B3GAT1 B3GNT3 B4GAT1 B9D2 BACE1 BACE2 BAG2 BAG5 BAIAP2 BAIAP3 BAX BBLN BCAM BCL11A BCL7B BECN1 BEND5 BET1L BID BIK BIN2 BIN3 BLTP2 BLVRA BLZF1 BMAL1 BMI1 BMP4 BMPR2 BMS1 BNIP1 BORCS6 BRCA1 BRD3 BRF1 BRINP1 BRIX1 BRMS1 BRPF1 BST1 BTBD1 BTBD8 BTG3 BUB1 BUB1B BUB3 BUD23 BZW1 BZW2 C19orf53 C1QA C1orf116 C3AR1 C3orf18 C6orf62 C8orf33 C9orf78 CA4 CAAP1 CABP1 CACNA1I CACNA2D2 CACNA2D3 CADM3 CALCOCO1 CALM3 CALML4 CALU CALY CAMK1G CAMK2N1 CAMK4 CAMSAP2 CANT1 CAP1 CAPNS1 CARD14 CARD9 CARF CASC3 CASS4 CAT CBLC CBX4 CBX5 CBX7 CCDC134 CCDC186 CCDC59 CCDC69 CCHCR1 CCL20 CCL22 CCL5 CCL8 CCN5 CCNA2 CCNB1 CCNB2 CCND1 CCND3 CCNF CCNG1 CCNH CCNI CCNJL CCNT2 CCT4 CCT5 CCT6A CCT7 CD151 CD160 CD1A CD1D CD300C CD320 CD3G CD59 CD68 CD81 CDADC1 CDC123 CDC14A CDC20 CDC23 CDC25A CDC25B CDC37L1 CDC42SE1 CDC45 CDCA8 CDH13 CDH15 CDH2 CDH22 CDH8 CDH9 CDIP1 CDK1 CDK19 CDK2AP2 CDK4 CDKL1 CDKL2 CDKN1C CDKN3 CDV3 CEBPB CEBPG CEBPZ CELSR3 CENPB CENPC CENPF CENPM CENPQ CENPU CEP162 CEP55 CEP85 CERK CFAP69 CFI CFLAR CGGBP1 CHAF1A CHD7 CHEK2 CHERP CHGB CHI3L1 CHM CHMP2A CHMP3 CHMP4A CHP2 CHPT1 CHST1 CHST11 CHSY1 CHTOP CIAO3 CIC CIDEC CIITA CISD1 CITED1 CKAP4 CKAP5 CKB CKS2 CLASP1 CLCA4 CLCN2 CLCN4 CLCN7 CLIC1 CLK4 CLMN CLTA CLTB CLTC CLUH CMC2 CMKLR1 CMPK1 CMTM6 CNGA1 CNIH1 CNIH4 CNNM2 CNNM4 CNOT1 CNOT3 CNPY2 CNTLN COA3 COA4 COA7 COASY COG2 COG4 COG5 COL18A1 COL4A3 COL6A3 COL9A3 COLGALT1 COMMD10 COMMD4 COPB1 COPB2 COPS4 COPS7A COPZ1 COPZ2 COQ3 COQ4 COQ7 CORO1A CORT COTL1 COX15 COX6A1 COX7A2 COX7B COX7C COX8A CPA3 CPE CPEB3 CPNE3 CPSF6 CRABP1 CRB1 CREB3L1 CRELD1 CRH CRHR1 CRLF3 CROT CRTAP CRYZ CSDC2 CSE1L CSK CSNK1A1 CSNK1D CSNK1G2 CSNK2A1 CSRNP3 CST3 CST6 CTBP1 CTBS CTCF CTNND1 CTPS1 CTPS2 CTSD CTSF CTSL CTSZ CTTN CUEDC2 CUL2 CUL3 CUL9 CUX2 CWC25 CXCL10 CXCL8 CXCL9 CXXC1 CYB5B CYB5R3 CYC1 CYP3A4 CYTH4 CYTIP DAD1 DAG1 DAGLA DAPP1 DARS2 DAZAP1 DBI DCAF10 DCAF8 DCLK2 DCPS DCTD DCTN1 DCUN1D2 DCX DCXR DDB2 DDX39A DDX42 DDX50 DDX56 DEK DELE1 DENND2B DENND4A DENND4C DENND6B DENR DEPP1 DERA DFFA DFFB DGAT1 DGCR2 DGKI DGKQ DGLUCY DHCR7 DHDDS DHRS3 DHX30 DHX34 DIP2A DIPK1A DKC1 DKK3 DLD DLG3 DLGAP1 DLGAP5 DMAC2 DNAH6 DNAH7 DNAI4 DNAJA1 DNAJA2 DNAJA3 DNAJB12 DNAJC10 DNAJC7 DNAJC9 DNAL4 DNM1 DNM1L DNMT3A DNMT3B DOCK4 DOK5 DOLK DPAGT1 DPH2 DPM1 DPP3 DPP4 DPYSL2 DRAM1 DRAP1 DRC11 DRC9 DRG2 DSC1 DSN1 DTX2 DTYMK DUS1L DUS4L DUSP3 DUT DYNC2I1 E2F5 EBI3 EBNA1BP2 EBP ECH1 ECI2 ECM1 ECPAS ECT2 EDEM3 EDN1 EDRF1 EEF1A1 EEF1A2 EEF2 EFCAB11 EFCAB14 EFCC1 EFEMP1 EFHD2 EFNA5 EFNB1 EFR3B EGFL6 EGLN1 EI24 EIF1 EIF1B EIF2B3 EIF2S2 EIF3B EIF3D EIF3E EIF4A1 EIF4A2 EIF4B EIF4EBP1 EIF4G2 EIF4H ELAVL3 ELK1 ELOVL4 EMC6 EMCN EMP1 EMP2 EMP3 EMSY ENDOG ENO1 ENOPH1 ENOSF1 ENPP2 ENPP4 ENTPD1 ENTPD4 ENTREP3 EOLA2 EPHX2 EPN3 ERBB3 ERBB4 ERG28 ERI2 ERN1 ESD ESF1 ESRP1 ETF1 ETV3 ETV6 EVI2A EVL EXO1 EXOC3 EXOG EXOSC10 EXOSC9 EXT1 EYA2 EYA3 EZH2 F10 FABP4 FABP5 FADS1 FADS2 FAM110B FAM120A FAM216A FAM222B FAM3C FAM53B FAM53C FANCG FARP1 FASN FAT4 FAU FBLN2 FBXL14 FBXL6 FBXO40 FBXO41 FBXO42 FCHO1 FCN3 FDFT1 FEN1 FERMT1 FEZ1 FEZ2 FEZF2 FFAR3 FGF2 FGFR1 FHL1 FHL5 FIBP FICD FIRRM FIS1 FKBP14 FKBP3 FKBP9 FKRP FKTN FLCN FLNA FLNC FLT1 FLT3LG FLT4 FMOD FN1 FOCAD FOLR2 FOSL1 FOXC2 FOXF2 FOXM1 FOXN1 FOXO3 FOXO4 FPR2 FPR3 FRS2 FRS3 FSTL1 FURIN FUT3 FZD2 FZD6 G3BP2 GAB1 GABRA2 GABRA4 GABRD GABRG3 GABRP GADD45A GAL3ST4 GALE GALNT10 GALNT14 GALNT6 GAS2 GATAD1 GATD3 GBE1 GCKR GCLC GCNT3 GDF10 GDF15 GDI2 GDPD3 GEMIN4 GEMIN6 GFPT1 GFUS GGCT GGPS1 GGT5 GIMAP6 GIN1 GINS1 GIPC2 GLB1 GLOD4 GLRX GLRX3 GLRX5 GLT8D1 GLT8D2 GMCL1 GMIP GMNN GMPPA GMPS GNA12 GNA13 GNAI3 GNAO1 GNAQ GNAS GNB1 GNE GNG13 GNG4 GNG5 GOLGB1 GOLPH3 GPALPP1 GPATCH1 GPD1L GPHN GPI GPR132 GPR143 GPR157 GPR162 GPR37L1 GPR63 GPR87 GPRASP1 GPRASP3 GPSM2 GPX4 GRAMD1B GRAMD1C GRB14 GRB7 GRIA1 GRIA3 GRIK4 GRIN1 GRK3 GRK6 GRM3 GRN GRPEL1 GSDMB GSPT1 GSR GSS GSTA1 GSTA4 GSTM4 GSTZ1 GTF2A2 GTF2E1 GTF2E2 GTF2H5 GTF2IRD1 GTF3A GTPBP1 GZMM H1-3 H2AC8 H2AZ1 H2AZ2 H2BC12 H2BC21 H2BC5 H3-3B HAAO HACD2 HACL2 HADHA HAGH HAND2 HAT1 HAUS4 HBP1 HDAC1 HDAC11 HDAC2 HDAC7 HDC HDGFL3 HDHD3 HDHD5 HEATR1 HEPH HERC1 HIGD2A HJURP HLA-A HLA-DQB2 HLA-F HLTF HMG20B HMGA1 HMGB1 HMGCS1 HMGN2 HMGN5 HNRNPAB HNRNPDL HNRNPH1 HNRNPK HNRNPM HOMER1 HOMER3 HOOK1 HOXA10 HOXA2 HOXB7 HOXC5 HOXC6 HOXC8 HPCA HPD HPGDS HPN HPRT1 HPSE HPSE2 HRAS HRK HS3ST2 HSD17B10 HSD17B11 HSD17B12 HSD17B2 HSD17B8 HSF1 HSP90B1 HSPA14 HSPA8 HSPB1 HSPB3 HSPD1 HSPE1 HTATSF1 HYAL2 HYAL3 HYAL4 IARS1 IARS2 IBTK ICAM3 ICE2 ICMT IDH3G IDI1 IER3 IFFO1 IFI16 IFI35 IFIH1 IFRD2 IFT38 IFT74 IGF1R IGFBP6 IGSF1 IKZF5 IL10RA IL17RC IL18 IL1R1 IL22RA1 IL36R IL4R IL6R ILK IMP3 IMPA1 IMPA2 IMPACT ING4 INPP1 INPP4A INPP5J INSR INTS12 IP6K2 IPO13 IPO5 IPO7 IPO9 IQSEC2 IRF2BP1 IRF3 IRF5 IST1 ITGA8 ITGAM ITGB1 ITGB1BP1 ITGB3BP ITGB5 ITIH2 ITPK1 ITSN1 ITSN2 JAM3 JARID2 JCAD JPT1 JRKL JTB JUNB KANK1 KARS1 KATNBL1 KAZALD1 KAZN KCNAB1 KCNC4 KCNH6 KCNJ12 KCNJ4 KCNJ9 KCNMB2 KCNN3 KCNQ1 KCTD2 KCTD3 KCTD9 KDM2A KHDRBS1 KHDRBS2 KHSRP KIAA0930 KIF14 KIF15 KIF1C KIF20A KIF2C KIFC1 KITLG KLF8 KLHDC3 KLHL25 KLK1 KLK6 KNL1 KPNA2 KPNA3 KREMEN2 KRR1 KRT10 KRT2 KRT23 KRT32 KRT37 LAD1 LAMA4 LAMB1 LAMC1 LAMP2 LAMTOR5 LANCL1 LARP1 LASP1 LAT2 LATS1 LBR LCAT LCOR LDAF1 LDB1 LDHA LDHB LDLR LDOC1 LFNG LGALS1 LGALS3BP LGI1 LGMN LIG1 LILRB2 LILRB3 LIMA1 LIMS1 LIMS2 LIN37 LIN7B LINS1 LIPA LMBR1L LONP1 LOX LPAR3 LPAR6 LPGAT1 LRCH3 LRCH4 LRP1B LRRC14 LRRC15 LRRC17 LRRC2 LRRC41 LSM2 LSM4 LSM5 LSM8 LTA4H LTBP3 LUC7L3 LY6H LY96 LYPLA1 LYRM1 LYRM4 LZTR1 MACROD1 MAD2L1 MAD2L1BP MAGED1 MAGEL2 MAK16 MAN1A1 MAN2C1 MAP2K3 MAP2K7 MAP3K3 MAP3K4 MAP3K8 MAP4K1 MAP7D1 MAPK10 MAPK14 MAPK8IP2 MAPKAPK2 MAPRE1 MARK1 MAST1 MAT2A MAU2 MBOAT2 MBOAT7 MBTD1 MCAT MCC MCCC2 MCL1 MCM10 MCM3 MCM4 MCM9 MCOLN3 MCTS1 MCUR1 MDH1 MDH2 MDM2 ME1 MED1 MED22 MED24 MED28 MEGF8 MEGF9 MEIS2 METAP1 METAP2 METTL18 METTL8 METTL9 MFN2 MGA MGLL MICALL1 MICU1 MICU2 MID1IP1 MIF MINDY1 MIS18A MISP MLEC MLLT11 MLX MMADHC MMP12 MMP17 MMP24 MMP27 MNAT1 MOCS2 MON1B MOSPD1 MOSPD2 MOXD1 MPG MPI MPPE1 MPRIP MPST MPZL1 MRE11 MREG MRFAP1L1 MRPL11 MRPL12 MRPL17 MRPL19 MRPL20 MRPL23 MRPL24 MRPL4 MRPL42 MRPL44 MRPL58 MRPS15 MRPS16 MRPS2 MRPS30 MRPS33 MRPS34 MRPS35 MRPS7 MRTFB MSH3 MSRB1 MTDH MTIF2 MTMR11 MTMR12 MTNAP1 MTRF1 MTSS1 MTX2 MXRA5 MYBL1 MYBPH MYCT1 MYD88 MYH10 MYL6 MYL6B MYNN MYO6 MYOM1 MYOM2 MYT1 MZT2A N4BP3 NAA10 NAA15 NAA50 NABP1 NABP2 NACAD NAP1L1 NAP1L2 NAT10 NBL1 NCAPG NCAPG2 NCBP1 NCF2 NCK2 NCLN NCOA2 NCOA4 NCR3 NCSTN NDC1 NDUFA3 NDUFA9 NDUFAF3 NDUFB1 NDUFB4 NDUFB5 NDUFC1 NDUFS7 NDUFV1 NECAP2 NEDD4 NEDD9 NEK2 NEK4 NELFB NEMF NET1 NEU1 NFASC NFATC2IP NFIC NFKB2 NFYA NGDN NGFR NHERF2 NHLH2 NHLRC2 NHP2 NID2 NINL NIPA2 NIPSNAP1 NKAPD1 NKX3-1 NLGN1 NLRP3 NME4 NMI NNT NOAZFP NOCT NOD1 NOL11 NOL12 NOL4 NOL9 NOLC1 NOP10 NOP14 NOP56 NOTCH1 NOTCH4 NOVA2 NOX4 NPC1 NPC2 NPDC1 NPEPL1 NPEPPS NPHP4 NPLOC4 NPM3 NPTN NQO1 NQO2 NR2F2 NR2F6 NRAS NRDC NRF1 NRIP1 NRTN NRXN3 NSA2 NSD2 NSDHL NSMAF NSUN3 NT5DC2 NUAK1 NUCB1 NUCKS1 NUDCD3 NUDT1 NUDT15 NUDT4 NUP107 NUP133 NUP153 NUP205 NUP43 NUP85 NUP88 NUP93 NUPR1 NVL NXN OBI1 OCEL1 OGDHL OGFOD3 OGG1 OLA1 OPLAH OR10H3 OR12D2 OR12D3 ORAI3 ORC5 ORMDL2 OSBP2 OSBPL10 OSBPL11 OSGIN2 OSR2 OTUB2 OVOL1 OXA1L OXLD1 OXSM OXSR1 P3H3 P4HA2 PABPC1 PACS1 PACS2 PACSIN2 PADI2 PAFAH1B1 PAFAH1B3 PAFAH2 PAICS PAK1IP1 PAK2 PAK5 PALM PAM16 PAOX PAPOLA PAPSS1 PAPSS2 PAQR3 PARN PARP11 PARP2 PAX3 PBK PBLD PBX1 PBX2 PBX3 PCBP1 PCBP3 PCCB PCDHB6 PCGF2 PCLAF PCM1 PCMT1 PCNA PCNP PCNX1 PCNX2 PCNX4 PCTP PCYOX1L PCYT1B PDAP1 PDCD1LG2 PDCD5 PDCD6 PDCL PDE1B PDE2A PDE4B PDE6B PDE9A PDGFC PDHA1 PDIA2 PDPK1 PDPR PDS5A PDS5B PDXDC1 PDYN PDZD7 PEBP1 PELI1 PERP PES1 PEX12 PEX26 PEX3 PFAS PFDN5 PFKFB1 PFKP PFN2 PGAM1 PGAP1 PGGHG PGK1 PGLS PGPEP1 PGRMC1 PHB1 PHB2 PHC1 PHF20 PHF24 PHGDH PHKG2 PHTF1 PHTF2 PHYH PIAS1 PIAS2 PIAS4 PICK1 PIERCE1 PIGN PIK3C2B PIK3C3 PIK3R4 PIK3R5 PIN1 PIP4K2B PIR PITX1 PITX2 PKD2 PKM PLA2G15 PLA2G2A PLA2G4A PLA2G7 PLAGL2 PLCB4 PLCG1 PLCH1 PLD2 PLEC PLEK2 PLEKHA6 PLEKHB1 PLEKHB2 PLEKHG6 PLEKHM1 PLK1 PLOD1 PLPBP PLPP1 PLS1 PLTP PLVAP PMEPA1 PMM2 PMPCB PNISR PNN PNP PNPLA6 POFUT1 POGLUT1 POLD1 POLDIP3 POLE3 POLL POLR1C POLR2A POLR2F POLR2H POLR2I POLR3D POLR3F POLR3G POLR3K POMP PON3 POP1 POP4 POP5 POP7 POR POT1 POU3F3 PPA2 PPARA PPAT PPFIA2 PPFIBP1 PPIA PPIC PPIE PPIH PPM1E PPP1CA PPP1CC PPP1R12B PPP1R13B PPP1R13L PPP1R14B PPP1R15A PPP1R37 PPP1R3C PPP1R8 PPP2CA PPP2R2A PPP2R3C PPP6R3 PPWD1 PRAF2 PRCC PRDX1 PREB PREP PRIM1 PRIM2 PRKACA PRKACB PRKAR2B PRKCZ PRKG1 PRMT1 PRMT5 PRMT7 PROM1 PRPF31 PRPF39 PRPF4 PRPF40A PRPF8 PRPS1 PRSS16 PRSS22 PRSS3 PRSS53 PRUNE2 PRX PSAT1 PSD PSG2 PSIP1 PSKH1 PSMA3 PSMA4 PSMA7 PSMB5 PSMB6 PSMC1 PSMC2 PSMC3IP PSMD11 PSMD13 PSMD14 PSMD3 PSMD4 PSMD6 PSMD8 PSME1 PSME2 PSMG1 PTAFR PTBP1 PTCH2 PTER PTGER4 PTGES2 PTH1R PTOV1 PTP4A2 PTPA PTPN1 PTPN12 PTPN14 PTPN22 PTPN4 PTPN9 PTPRB PTPRCAP PTPRK PTPRN PTPRZ1 PTTG1 PUF60 PUM3 PUS7 PWP1 PXMP2 PYCR1 PYGB PYGM QDPR QRSL1 QSOX1 QTMAN R3HCC1 RAB11A RAB11FIP2 RAB11FIP5 RAB21 RAB23 RAB33A RAB33B RAB38 RAB3GAP1 RAB3GAP2 RAB5A RAB5IF RAB6A RAB8A RAB9A RACGAP1 RAD21 RAD9A RAE1 RALA RAN RANBP10 RANBP2 RAP1A RAP1GDS1 RAP2C RAPGEF3 RAPGEF4 RARRES2 RASA2 RASA3 RASGRP3 RBBP4 RBBP8 RBFOX1 RBM10 RBM14 RBM15 RBM15B RBM23 RBM28 RBM34 RBM48 RBM5 RBM8A RCAN1 RCAN2 RCBTB1 RCN2 RDH11 RECQL4 RECQL5 REEP1 REEP4 RENBP RER1 RETREG3 REV3L RFC2 RFC3 RFC4 RFC5 RFK RFNG RFX7 RGP1 RGS12 RGS3 RGS6 RHBDD3 RHBDL1 RHCE RHOA RHOB RHOH RHOT1 RHOT2 RIN1 RIN3 RING1 RIOK2 RIOX2 RIT1 RLN2 RMDN3 RNASEH2A RND3 RNF122 RNF19B RNF2 RNF216 RNF220 RNF24 RNF4 RNFT2 RNPEP RNPS1 RO60 ROBO4 ROR1 RORC RPA3 RPA4 RPAP2 RPF1 RPIA RPL11 RPL13A RPL14 RPL18 RPL22 RPL23A RPL24 RPL27A RPL30 RPL31 RPL32 RPL36 RPL36AL RPL37A RPL41 RPL5 RPL6 RPL7A RPL8 RPLP0 RPLP1 RPN1 RPN2 RPP30 RPRM RPS12 RPS13 RPS16 RPS2 RPS20 RPS23 RPS25 RPS27 RPS27A RPS27L RPS29 RPS3 RPS3A RPS4X RPS6KA3 RPS6KA6 RPS7 RPS9 RPSA RRAGA RRAS RRM1 RRP1B RRP7A RRS1 RSRC1 RTF1 RTN2 RTP4 RTRAF RUBCNL RUFY1 RUNX1 RUNX3 RUVBL1 RUVBL2 RWDD2B RXYLT1 RYBP S100A10 S100A11 S100A12 S100A13 S100A4 S100A6 S100B S100PBP S1PR5 SAC3D1 SACM1L SACS SAE1 SALL1 SAMHD1 SAMM50 SAP18 SAP30 SARAF SAYSD1 SBF1 SBNO1 SCAMP2 SCAMP3 SCAND1 SCARF1 SCD SCFD1 SCML2 SCN3A SCNM1 SCNN1B SCO2 SDC1 SDHA SDHB SDHC SEC11A SEC13 SEC14L5 SEC16A SEC24A SEC24B SEC61A1 SELENOT SELP SELPLG SEMA3C SEMA3G SEMA4D SEMA4G SEMA6A SENP6 SEPHS1 SERBP1 SERPINB6 SERPINB8 SERPINE2 SERPING1 SETD5 SF3B1 SF3B3 SFPQ SFXN3 SGK1 SH2B2 SH2B3 SH2D3A SH3BGR SH3BP5 SH3GLB1 SH3GLB2 SHB SHCBP1 SHFL SHOC2 SIAH1 SIAH2 SIGLEC7 SIGLEC8 SIN3B SINHCAF SIPA1L1 SIPA1L3 SIRT2 SIT1 SKAP1 SKI SKIC2 SKIC8 SKP1 SKP2 SLC12A2 SLC12A6 SLC15A3 SLC17A9 SLC19A2 SLC1A1 SLC20A1 SLC20A2 SLC22A17 SLC23A2 SLC24A3 SLC25A22 SLC27A6 SLC29A2 SLC2A11 SLC2A8 SLC30A1 SLC31A1 SLC35A1 SLC35B1 SLC37A4 SLC38A2 SLC39A1 SLC41A3 SLC43A3 SLC48A1 SLC6A11 SLC6A8 SLC6A9 SLC7A1 SLC7A11 SLC7A5 SLC7A7 SLC8A1 SLC9A6 SLC9A7 SLC9A8 SLCO2A1 SLCO3A1 SLIRP SLIT3 SLK SLPI SMAD3 SMAD5 SMARCC1 SMARCD1 SMARCE1 SMC1A SMC2 SMC3 SMC4 SMG6 SMIM7 SMPX SMS SMYD5 SNAP29 SNAPC1 SNAPC2 SNAPC4 SNCB SND1 SNF8 SNRNP200 SNRNP25 SNRPA1 SNRPB SNRPD1 SNRPD3 SNRPE SNRPF SNRPG SNW1 SNX13 SNX17 SNX2 SOCS1 SOD1 SON SOS1 SOS2 SOSTDC1 SOX13 SOX18 SOX2 SOX4 SP3 SP4 SPAG5 SPARCL1 SPATA20 SPCS1 SPDL1 SPEG SPEN SPG21 SPI1 SPOCK2 SPOCK3 SPRED2 SPRY1 SPRY2 SPSB1 SPTBN4 SPTLC2 SRCAP SREBF1 SRM SRP54 SRP72 SRSF1 SRSF3 SS18L1 SS18L2 SSBP1 SSH1 SSNA1 SSR1 SSX7 ST14 ST3GAL1 ST7 ST8SIA3 ST8SIA5 STAP1 STARD5 STAT1 STAT6 STAU1 STEAP1 STK17B STK38L STK4 STN1 STOML1 STOML2 STS STUB1 STX3 STX4 STYK1 SUB1 SUCLG2 SUGCT SULT1A1 SULT1A2 SUMO3 SUPT16H SUPT3H SURF1 SUV39H1 SUZ12 SV2A SVEP1 SYDE1 SYF2 SYNC SYNCRIP SYNGR1 SYNRG SYP SYPL1 SYT13 SYT5 TACC3 TAF1 TAF10 TAF12 TAF1C TAF5 TANK TARBP1 TARS1 TAS2R16 TASL TASOR TATDN2 TAX1BP3 TBC1D4 TBCB TBCD TBL2 TBP TBR1 TBX19 TBX6 TCAF1 TCEAL2 TCEAL4 TCF25 TCF3 TCF7L1 TCN1 TCP1 TCTA TDG TDP1 TEAD3 TEAD4 TEF TELO2 TENT4A TENT5C TERF2IP TESK1 TESK2 TEX261 TEX30 TFAM TFAP2A TFB2M TFDP1 TFF3 TFPI2 TFPT TGFB1 TGFB2 TGFB3 TGFBI THAP12 THAP7 THBD THBS3 THNSL2 THOC7 THRA THTPA THYN1 TIA1 TIMELESS TIMM17B TIMM23 TIMM8A TIMM9 TIMP2 TIPIN TJP3 TK1 TKT TLCD3A TLE1 TLK2 TLL2 TM6SF1 TM9SF3 TMBIM4 TMBIM6 TMCO1 TMED1 TMED10 TMED2 TMED3 TMED5 TMED9 TMEM109 TMEM11 TMEM135 TMEM14B TMEM158 TMEM176A TMEM183A TMEM214 TMEM230 TMEM248 TMEM267 TMEM40 TMEM50A TMEM51 TMEM53 TMEM59 TMEM70 TMEM74B TMEM97 TMF1 TMOD3 TMX1 TNC TNFRSF10C TNFRSF10D TNFRSF12A TNFRSF14 TNFRSF1A TNIP1 TNKS TNPO1 TOM1L1 TOMM20 TOMM22 TOMM34 TOMM70 TOP1 TOP2A TOP2B TOPBP1 TOR1A TOR1AIP1 TP53BP2 TP73 TPGS2 TPI1 TPM4 TPP2 TPR TPSB2 TPX2 TRA2B TRAF3 TRAF3IP3 TRAFD1 TRAIP TRANK1 TRAPPC14 TRAPPC2L TRAPPC3 TRAPPC9 TRAT1 TREX2 TRIAP1 TRIB2 TRIB3 TRIM15 TRIM21 TRIM26 TRIM29 TRIM31 TRIM32 TRIM52 TRIM62 TRIM8 TRIO TRIP10 TRIP11 TRIP12 TRIP6 TRIT1 TRMT112 TRO TRPM1 TSC22D2 TSHZ2 TSNAX TSNAXIP1 TSPAN2 TSPAN3 TSPAN4 TSPAN8 TSPYL1 TSPYL4 TSR1 TST TTC1 TTC27 TTC31 TTC4 TTF2 TTLL7 TUBA1A TUBA1B TUBA8 TUBB TUBB2B TUBB3 TUBGCP2 TUSC2 TWF2 TXLNA TXLNG TXNDC9 TXNL4A TXNRD1 TYMS TYR TYW1 TYW2 U2AF2 U2SURP UAP1L1 UBA52 UBE2A UBE2C UBE2G2 UBE2I UBE2M UBE2Q1 UBE2S UBE2Z UBOX5 UBQLN2 UCHL5 UGCG ULK1 UNC13A UNC93B1 UPP1 UQCRC1 UQCRFS1 UQCRQ USO1 USP1 USP16 USP21 USP22 USP24 USP27X USP47 USP48 USP6NL USP8 UTP11 UTP18 UXT VAT1 VCP VDAC1 VEGFA VEGFB VEZF1 VGLL4 VHL VIM VIP VIPR1 VPS13A VPS13C VPS13D VPS26A VPS72 VRK1 VWF WAPL WASHC4 WASHC5 WBP2 WDCP WDHD1 WDR12 WDR18 WDR19 WDR25 WDR26 WDR4 WDR43 WDR70 WDR77 WDR91 WIPF1 WIPF2 WIZ WNT5A XAB2 XPO1 XPO7 XRCC5 XRCC6 YAP1 YES1 YIPF4 YIPF5 YKT6 YLPM1 YME1L1 YPEL5 YRDC YTHDF2 YTHDF3 YWHAB ZBP1 ZBTB18 ZBTB3 ZBTB32 ZBTB38 ZC3H11A ZC3H12A ZC3H15 ZC3H4 ZCCHC24 ZCWPW1 ZDHHC17 ZDHHC6 ZER1 ZFAND1 ZFP36 ZFP36L2 ZFR2 ZKSCAN1 ZKSCAN5 ZMPSTE24 ZNF112 ZNF117 ZNF132 ZNF165 ZNF174 ZNF180 ZNF189 ZNF195 ZNF222 ZNF225 ZNF234 ZNF235 ZNF250 ZNF254 ZNF268 ZNF280D ZNF282 ZNF304 ZNF32 ZNF34 ZNF343 ZNF385D ZNF415 ZNF419 ZNF428 ZNF440 ZNF442 ZNF460 ZNF500 ZNF506 ZNF510 ZNF532 ZNF550 ZNF609 ZNF623 ZNF667 ZNF668 ZNF672 ZNF688 ZNF711 ZNF74 ZNF75D ZNF76 ZSCAN5A ZSCAN9
